Source: Rummagene, which extracts columns of genes from supplementary tables. Genes are given as human symbols even where the study used another organism, and not in the table's order.

Genes (5): SPAG17 PHF12 SP1 SP2 PF4
Column: foods-15-00081.nxml-Table_1-Score

Paper: PMC12785833
